Paper: PMC12649718
Gene lists read by software from the paper's tables and supplementary files (Rummagene). Names were converted to human gene symbols, whatever the organism studied; row order is not kept.

Column: behavsci-15-01436.nxml-Table_1-Item
Genes (8): MMP11, ST13, KLF6, ST7, DENND2B, SDCBP, CD82, CRYBG1
